Paper: PMC5575750
Gene lists read by software from the paper's tables and supplementary files (Rummagene). Names were converted to human gene symbols, whatever the organism studied; row order is not kept.

Column: v1.xml-Table_2-Antigen
Genes (11): CD4, CD38, IL3RA, CD5, ANPEP, ITGAE, CD19, CD22, CD2, FCER2, MME
